Paper: PMC9354660
Source: Rummagene, which extracts columns of genes from supplementary tables. Genes are given as human symbols even where the study used another organism, and not in the table's order.

Column: fcell-10-854425.nxml--Name
Caption: 10 umol/L, and the details of all patients are shown in the supplementary file (**Table 1**)  Top 30 nodes ranked by the Degree methodNEDD8ATG5FECHACAT2HBE1ACOX3CTPS2GABARAPL2GABARAPL1MLST8PLEKRANBP6HMBSPRKAG2SDC1PBDC1ECI2ACEPEX14GNG10ADSS1PSAT1WIPI1RICTORURODPAK1CREBBPSMARCB1HBG1HBM
Genes (30): MLST8 GNG10 RANBP6 PAK1 ACAT2 RICTOR FECH CREBBP ADSS1 GABARAPL2 PEX14 ACE PRKAG2 HMBS ECI2 GABARAPL1 WIPI1 UROD PBDC1 CTPS2 HBM HBG1 SDC1 PLEK PSAT1 HBE1 NEDD8 ACOX3 ATG5 SMARCB1
